Paper: PMC10290702 (part 2 of 4)
Source: Rummagene, which extracts columns of genes from supplementary tables. Genes are given as human symbols even where the study used another organism, and not in the table's order.

Column: 41467_2023_39420_MOESM8_ESM.xlsx-DEG_all_NECs-preferredName
Caption: cell groups – RNA splicing and UPS (Fig. 3e, Supplementary Fig. S12, Supplementary Data **6**)  Supplementary Data 6
Genes (233): WDR82 ANAPC11 SOD1 SRP9 IPO7 GNG2 CST3 SRP14 TPT1 CUX1 MCUB EEF2 PSMA2 TUBB2A SOBP SOX21 EEF1A2 YBX1 SF3B3 BEX4 STARD7 SDF2L1 TXNIP CSRP2 TET2 SLC25A6 APLP2 HMGN3 PPIL3 LHFPL6 EMX1 LUZP1 ZNF292 TSPO HLA-C TIGAR CDK6 PTBP2 CENPV SELENOM FUCA2 HMGB3 TRIM24 NFIB CCT8 COTL1 SESN2 NNAT PRRC2C GNL3 WDR43 SHD CDKN1A SACS WASF3 RAP2B MDM2 TGFBR1 MED4 CNOT1 GGCT IFT25 NSG1 H2AZ1 RCN1 H2AZ2 RTL8A DBI UBE2T ATF4 RARRES2 RND3 BRD2 IGF2BP1 KMT2C DUSP15 NT5DC2 CHCHD2 GADD45A PRTG PCBP2 SLC44A2 SESN1 PCDH18 CBX5 TPM1 ZFHX3 PLK2 PRDX2 MDK RAB6A AKAP12 RBBP6 UBE2D2 FIGN C12orf57 LRIF1 HNRNPDL ID2 HMGN1 RAD23A SEC61A1 POU3F4 PAFAH1B3 CPNE3 SPARC ARID1A DDB1 PRTFDC1 MEAF6 PLTP TOX H4C5 GSTP1 BTG2 H1-4 WBP11 COL2A1 NR2F2 QPRT PTN IGDCC3 GPC1 DCTN3 SUMO1 ZMAT2 H2AC20 TEAD1 ADGRL2 ATP2B1 STAT3 GABARAPL2 CELF1 SNRPN ACP7 AFDN PTX3 DSTN SRI ATP2A2 NR2F1 FHL1 MKI67 POLR2A SRGAP1 ZNF714 SCRG1 METRN CKAP4 HNRNPA1 PRDX4 PMAIP1 TCF4 PHLDA3 SIVA1 ID1 TNRC6B ID3 H3-3A JUND KAT7 PPA1 TAF1B SMG6 HINT1 CRISPLD1 UBB ARL4A HNRNPU PTOV1 CCND1 ZNF680 WIZ KMT5B ZIC2 ENHO EIF5 NUFIP2 SUMO2 H1-10 MAP3K2 ZC3H13 CYP26A1 BRMS1L PLCG2 ETFB DNER CCNT1 PRPF40A DPM1 ZMAT3 TPBG SOX4 MYL6B H3-3B HDAC2 AUTS2 ZIC1 LAPTM4A LHX2 BIRC5 LITAF UFM1 SKP1 POU3F2 CCNL1 SPECC1 NTNG1 PPME1 MAT2A MFAP2 TBCA ZSWIM6 CCP110 BCAT1 FBXW7 MLEC CIBAR1 ATP6V1G1 ADGRV1 ANKRD17 KPNA1 PSMD1 EMX2 RBM26 NAP1L1 ZEB2 BEX3 PTMA TP53INP1 GPX4 HNRNPUL1 KDM5A

Column: 41467_2023_39420_MOESM8_ESM.xlsx-DEG_RG-like-intermed-IPC3-preferredName
Caption: cell groups – RNA splicing and UPS (Fig. 3e, Supplementary Fig. S12, Supplementary Data **6**)  Supplementary Data 6
Genes (603): PTBP3 LARP1 POLR2A EIF3M TCEAL9 MDK SLIRP WAC TMEM59L SIPA1L2 EEF1A2 AP2B1 GPHN FAM217B AUTS2 SCARB2 GPBP1 HIGD1A ANK2 SURF6 SNRPG SSBP1 SOBP NUAK1 SPTBN1 ZNF35 MFAP2 MPST SENP2 PRDX2 RAB5IF PHLPP1 HSBP1 PSMA5 SPTY2D1 SACS CCT3 EIF2S2 SHTN1 FEZ2 ARRDC4 PNMA2 DICER1 PRDX6 SOX4 SSR4 ADGRL2 AP1M1 NOP58 NFE2L2 CPEB4 ACTR2 B2M IREB2 MDM2 MEAF6 FXYD6 PEBP1 PPP1R10 RER1 SRSF6 LARP4 NAP1L1 ZNF708 TMEM132A NRN1 PRPF8 NFIB AKAP6 MED1 UTP11 H1-2 GMFB RGMB PLCG2 ETF1 FLNA NUCLEOLIN ILF3 EIF4G2 PHACTR4 SUMO2 OPA1 RANBP2 STOX2 HNRNPUL1 TNPO1 MIB1 OS9 SLC25A6 HNRNPU BEX3 RWDD1 CCAR1 RAPGEF2 TUBB4B HMGN2 POGK CEBPZ AGFG1 TPT1 RCN1 ANAPC11 H1-10 FGFR2 TMEM222 INAFM1 ATP5MJ SMG6 MXI1 HSP90AA1 CCDC85B EIF3E PPP1R14C PAXBP1 ANXA5 TTR THRA CAPZA1 CHD6 SNX3 SMOC1 TPM3 EIF5 NFX1 GON4L SNU13 FARP1 R3HDM2 MOB1B BNIP3 TRIM33 SOD1 NNAT DERL1 RBM3 COG3 MPHOSPH10 SCAND1 GAPDH UBQLN1 KDM5A IGFBP2 FYN CANX CFAP68 CD81 DYRK1A MYO10 ZNF197 WBP11 HDGFL2 PTPRS LSM3 TMEM258 MPPED2 TMEM167A PRELID1 PTMA BLOC1S2 NKTR KAT7 RAB6A SKIL DENND5B ARCN1 BCAS2 PSMD10 LHX2 ZKSCAN1 POU3F2 SEL1L FTH1 SEC61G FEZF2 PSMD14 CNTNAP2 PPIL3 GTF2I RSF1 EMX1 TP53RK CSRP2 ZEB2 ENHO TKT SFRP1 HMGA2 NDUFAF8 KPNA1 HSP90AB1 DBI YTHDF3 DCTN5 KBTBD2 NFIA TAF15 PEA15 CLNS1A RAB21 RNF181 SORT1 CHCHD5 CHD4 APLP2 KCNG1 MAPK6 FAM168B LRRN3 CENPV MSANTD4 SRP14 RBM23 ANKRD17 UXT AURKAIP1 CHMP2A ZNF680 TNRC6B FUBP1 SRSF4 CHAMP1 MORN2 TGFBR1 NOL7 WASF3 OTUD5 TMF1 OSTC SPECC1 ZNF714 SYNE2 SLC1A3 PDHX HUWE1 ATP2B1 ZNF655 TMEM167B NSD3 MCRIP1 TIMM8B AFDN RAB10 UBE2K CNOT1 LSM7 SRI SYT11 CPE MVB12B GRIPAP1 DYNLL1 PAX6 SSBP2 GUK1 XTBD1 NUFIP2 HMGN3 HECTD2 CALM2 JUND EIF1 GDAP1 NCOA3 FNBP4 CETN2 SEC11A H2AZ2 TSC22D1 ATP5MK KTN1 KLHL9 PLCH1 NOLC1 CHCHD2 ENTPD4 RBM26 POLR3A IGFBPL1 WNT7B HINT1 STAG1 SMC3 APRT COPA UBE2Q1 BPNT2 ZNF138 EMX2 STARD7 SRSF3 YWHAZ SRGAP3 FGD6 UBE2V2 MCUR1 KPNB1 CCND2 SNRPC RABEP1 CHMP2B SKP1 PHIP DSTN EEF2 RHOBTB3 UBR4 PUM1 CSNK2B ROMO1 ISYNA1 CCT8 TSTD2 BCL2L13 HNRNPA2B1 MACROH2A2 ZNF451 ANKRD11 CRYBB2 CCNI NCAM1 CPNE3 TALDO1 NUP98 DDX5 GNL3 DPYSL5 ANKRD50 NR2F1 PSMG3 ANK3 SNF8 ENO1 PPA1 SEZ6L2 HMGB1 ARHGAP5 SUPT6H GPM6A IDH1 MEIS2 ACAT2 H3-3B SIK2 CCT7 EFNB2 BASP1 PRKAR1A EMC7 PRPF40A EML1 SESN1 GSTP1 CPNE2 PRDX1 PURB BEX4 APEX1 FAM193A ITGB1 XPO5 USP22 GLRX3 NCOR1 CRABP1 TFRC PHB2 SNRPN PCLO CHD8 FKBP1A DNAJA1 LIMCH1 TOMM20 HIF3A VIM TSPO CD63 RNF4 MKLN1 HTT GSTA4 BCL11A COTL1 FDFT1 OBI1 COPS2 PRDX4 CDK12 PTPRA GLYR1 PSMD7 TMEM158 COPE HMGN1 KRTCAP2 RBBP7 EP300 GPX4 CSTB ITCH PRRC2C EHBP1 ZSWIM6 COL11A1 PHPT1 SUMO1 UBA1 PWWP2A MAP3K2 SLC16A1 ZMAT2 MAPRE1 ZNF260 RAF1 GOLM2 PPIB PLEKHA5 TMEM123 ZNF281 RBMX MEIS3 EIF1B ZC3H13 ARF4 SETX CHST10 CDC27 TAOK1 TPRKB KMT2E NUDT16L1 RND3 EIF2S3 RIF1 MXRA7 PDIA6 CFL1 CKAP4 CYFIP2 EPS8 GIGYF2 MTNAP1 WAPL TPI1 HNRNPC CCNL1 TRIM24 ARID1A EPHA3 GADD45A RAB22A NUBP2 LYRM4 MID1 ZNF75A AK4 DYNC1H1 CST3 IER2 PPIA RACK1 SRRM2 DDB1 PELI1 VTI1A ZNF462 UBB TET2 PFDN4 XRN2 TCEAL2 PGRMC2 FUNDC2 TSLIG2 SSR3 RAMAC INA PHLDA1 CNN2 SRP9 IDI1 FRS2 DST YME1L1 ACP7 CDK16 TMEM205 SOCS2 CBLB CHM CALM1 NRAS DNAJC19 PRRC1 GOLM1 UBR3 UCHL1 PPP1R1A EDF1 SERP1 MEST ATP2A2 TMEM98 CCDC50 EIF3A GOLGA3 AAK1 ZNF117 PRDX3 SPCS2 CNTLN CHLSN SUCO RLIM ATP9A FAR1 PRP4K BIN1 TNRC6A NME1 MARCKSL1 MDH2 BSG DYNLL2 ZNF528 ENC1 DNAJB6 CLTC UBE2L3 HS6ST1 ADNP RTL8A FAM89B ZFAND5 TSLIG3B IARS1 TM9SF3 MSMO1 HAPSTR1 MTMR2 LRIF1 TXN2 FOXG1 GUF1 PRSS23 CEP350 BCLAF1 HMGCR GABARAPL2 H2AZ1 PREX1 POM121 NEO1 MAZ UBA52 TP53INP1 TUBB2A B4GALT5 NLRP1 DDX24 PKN2 ARL6IP4 DYNC1LI2 GATAD2A STAT3 KPNA2 ODC1 TAF9 SFPQ NT5DC2 PTGES3 TM7SF2 DTD1 MICU2 MAP1B SYAP1 HM13 C12orf57 BACH1 MAP1LC3B BRD2 KIF5C MACO1 CAMSAP2 TMEM128 ZNF608 MAD2L2 ATF4 SRSF10 NIPSNAP2 MYEF2 BTBD17 LRP6 RAB13 TUT4 SLC39A7 FABP5 HMG20A LIN7C UBAP2L DEK CNOT6

Column: 41467_2023_39420_MOESM8_ESM.xlsx-DEG_astroglia-preferredName
Caption: cell groups – RNA splicing and UPS (Fig. 3e, Supplementary Fig. S12, Supplementary Data **6**)  Supplementary Data 6
Genes (2377): PYCR1 CNBP CRISPLD1 EIF4A1 GPSM2 CCDC149 TCEA1 SMIM15 SCRN1 CREB1 SACM1L ZDHHC17 PCBP1 USP38 SENP2 STK39 H2AC15 SLC35D1 FAM91A1 ATF4 STAG2 CHMP4B SALL1 SSR1 CCT7 ARF3 RABEP1 FOXG1 ATP6V1C1 CRELD2 BTG1 SKIL N4BP2 ACIN1 CELSR2 PPP2CB ITSN1 AP3B1 ARPC3 GSPT1 ADIPOR2 RANBP6 NIN SESN2 RNF213 C1orf122 ACACA TTYH1 AKAP11 MAPK3 ITCH STAU1 PPP6R2 ENHO CARHSP1 H2AZ1 IREB2 RNF40 ZNF346 EP300 EXOSC6 AKAP13 SHOC2 RPN2 ATG12 TMEM98 SEC16A RBM5 TBC1D9B CYFIP2 PDLIM2 DYNC1I2 ELMOD2 METTL14 SSBP2 DNAJA2 PPHLN1 CHCHD5 ICE2 VCP UBE2E2 QPRT CLIC4 SUMO1 DYNC1H1 NSD2 KDM5A GLG1 DCP2 ZSCAN1 RAB31 FAM107A DARS1 RUFY1 PEX10 PTP4A2 ECPAS FAU ACTA2 UFC1 PON2 FNIP2 GRAMD1C SDCBP ATP2B1 TRAF4 ZNF518B NPM1 PDCD6IP FAM162A SERINC1 PTPN13 TOR1AIP1 NNAT QDPR TBC1D1 HADHA INO80 PRPF6 ZNF714 IQGAP2 PHYKPL CALR CCNG2 AFF4 DDHD1 SPRY2 CYSTM1 BSG PACS1 ARMCX6 ROBO1 HSDL2 HUWE1 NT5DC2 REPS1 XPO5 SH3PXD2B MORF4L2 GAS6 FUBP3 TMEM35A TET2 SRSF2 SNTA1 CISD2 FAM168B CCDC137 H3-3B YARS1 RNF216 TSPYL1 FAM171B ZNF791 CCSER2 KLHL9 BANF1 ZNF532 MXRA7 ZMAT1 ARMCX4 PHC3 OBSL1 AHCYL2 PCDH9 CLNS1A ERC1 GFPT1 TIMP2 SZRD1 RRM2B C12orf57 LRRCC1 DYNLL2 SNX17 CCN2 DAD1 PTPN11 E2F6 MAPRE2 CUL5 MZT2A DHX8 CRKL CCDC144A HELZ ZNF138 UBE2L3 ERBB4 ZYX SLCO3A1 KIF5C WTIP MEX3A HPS3 ARID5B IMPA1 CD82 BNIP2 CUL2 DPM1 CCP110 CCDC167 KLHL24 BCAT1 MAP6 CKAP5 TRAM1 SIPA1L1 BRAP MTMR12 TPD52L2 ATRX LGALS3BP SNRPD2 BPNT2 EXOSC8 FAM13A SV2A TCEAL7 TAOK1 PDIA4 SUPT6H RANBP2 PPP1R15A RAD21 SLC7A6OS TPM4 RALGAPB PRPF38B UBE3A NTM MARK2 MMP15 AIRIM ZFAND3 MED4 TMEM256 ZNF608 PSPC1 NAV3 ITGA6 FXYD6 NCOA3 IARS1 RND3 RGS20 VTA1 CDH2 CDC16 TLK2 ID3 ZNF7 EEF1A1 LIPG FRMD4A ME2 EEPD1 LUC7L3 N4BP2L2 MED13 PTPRZ1 CHURC1 SRRD NRBP1 SURF1 MYO1E NAPEPLD EIF4G2 YTHDF1 OSBPL9 SHISA4 MAP4 PHKB NSD1 CHAMP1 REEP2 ZNF33A ARL5B EXOC6B B4GALT4 PAFAH1B3 VAT1 DIPK2A CAB39 NDRG4 S100B LRP4 HYOU1 ZNF334 MAP3K2 ISYNA1 ACO2 IFT43 ATF2 NFE2L1 GOLIM4 BTN2A1 ROCK1 PDE4DIP TMEM14C ANKRD44 RHOB LMO4 SPAG9 GNAI3 KLHL28 NCKAP1 PIK3CA IPO7 FGFR2 LUZP1 RABGAP1 XPOT NEDD8 FUNDC2 GIPC1 ZDHHC21 FUT8 FSTL1 WDR13 STX4 NOLC1 CALCOCO2 MIB1 USP15 UPF2 SCO1 ARL6IP6 GOLGA2 SLC8A1 APBB2 CAMK2D H1-2 MT3 MEAF6 MYO6 PHF20L1 FZD8 KAZN CALD1 JUND ANGPTL1 RPP38 CUX1 PCYOX1 KMT2A PHLDA1 KPNB1 MAPKAP1 TNRC6B SRA1 ARHGAP5 PLS3 UBE2O PNMA2 ANAPC5 NTNG1 ATAD1 TMEM248 PMP22 PBRM1 VEZT NFE2L2 PCDH10 ABI2 BNIP3 PMM2 FOS UBE2I USO1 RNF10 FZD2 ZNF107 PPP1R12A HMGN2 RCOR3 GOLM2 TRIP12 SALL2 PDZD8 FAM174C CROT SQLE FARP2 TARS1 MCM7 GNL1 ARF1 CDKN1B YWHAH RELCH PDIA3 IL33 PANK3 GPI CHCHD2 GNAI1 P3H4 MYH10 ERBIN HES1 ADNP NFIB FAM171A2 ARHGAP32 B2M ZFP30 NUDT21 GCA RARS2 USP47 SPOCK1 ATP1B1 CMTR1 COPB2 TFPI CD99 XPNPEP3 SORBS1 PPM1A CIAPIN1 SETD5 PDCD4 PTPRF ADGRV1 HSPH1 RO60 C3orf38 PGP H3-3A ZNF234 SETD3 SKP1 LAMP2 PTPN1 ASH1L NECTIN2 ATXN2L CRB2 ZRANB1 PMP2 BLOC1S6 RAB5A HEATR1 EIF4ENIF1 PGD RMP64 KIF1B SVIP SRI NTRK2 ITM2C DPYSL3 TBCA GNAQ TOP2B CDC73 TRIM9 STK38L CRTAP FAN1 RABGAP1L SERF2 TNKS2 ABT1 SNRPG CNGA3 PAG1 LRRC75B TOX TTC3 ZNF706 EEF1B2 RBM26 TMED10 KCNN3 TRIM24 HSD17B14 SBF2 GALNT2 PCNP SLC43A2 CARS1 LPGAT1 UBA2 CHPF ZHX3 PTTG1IP MRFAP1 CAPNS1 ZNF507 PDXDC1 GPX4 MAP7D1 PRRC2B CUL3 TRIM22 ODC1 RTL8A PDPN SEMA5B TRPC4AP SMARCA2 ESD JKAMP GLCCI1 RFC1 TRUB1 AGFG1 GOLGA3 LANCL1 AHI1 ATP2C1 NXPE3 EEF1A2 TMEM70 MDM4 MID1IP1 TNPO3 TM7SF2 CANX FBXL3 NRCAM PTPRG SOX1 TMEM131 FDFT1 FBXO42 IQSEC1 VPS53 NECTIN3 NBN MAGOH CPEB4 BACH1 TNRC6A GTF3C5 ZBED4 HLTF EIF2AK2 HMGB3 EIF1 TULP4 ASXL1 KIF3B MAX METRN GAPDH TECPR2 RNF19A ABRAXAS2 ZNF439 PPP1R2 HNRNPU UBE2J1 WDR47 GUF1 COG5 SEC31A ZBTB43 DESI1 ZFAND6 CDK13 RBAK CNOT10 OAZ1 UBB PPP1R1A KIF1A PREX1 TMEM123 AK4 AKIRIN1 COL9A3 SPTSSA PRDX2 CAPN2 NUFIP2 ADAR TARBP1 SEC63 PITPNA NCOA4 PPP3R1 VPS13D PARP14 RDH11 TOR1AIP2 RAB2B EDNRB PRDX4 ITPRID2 TM9SF4 TRIM5 GRIPAP1 PPAT DENR HIF1A LRBA AKAP6 HSP90AA1 GSN RAD17 GRB2 POLR2E AIMP2 PTK2 EMX1 ARCN1 NFX1 MOB1A CLASP1 SAC3D1 PRKAR1A DDHD2 MTHFSD NOL9 ERCC6 GOLM1 WASHC4 NSF RAB10 GNG2 KDM4A RPAIN PPIL4 CERS6 DNAJB14 RBSN NEDD9 SEL1L IRF2BP2 HP1BP3 SLITRK2 IDH2 HM13 VIRMA QSER1 CMTM6 CEP170 LRP6 SEC23A PPP1R21 TRIO ENKUR CDYL RGL1 EXOSC10 EIF4B ARHGEF12 STARD7 SLC35F5 ARPP19 EFCAB14 TMEM263 PELI2 GOLGB1 FYTTD1 RAB22A CUL4B NUCKS1 PBXIP1 FKBP14 VGLL4 PIGG LAMP1 TSLIG3A ABCD3 TAOK3 POM121 LPIN2 RING1 PLCE1 PAPPA2 SH3BP4 PTBP2 GOLGA4 NCALD ZNF181 RFFL PRPF38A SEMA5A UBE3B SUMO2 USP33 ATMIN PPIL3 H1-10 TAF13 CLIP3 PALB2 OGFRL1 RIMKLB BTBD1 DHX9 SHTN1 RAD23B TCF12 EDRF1 RAB21 RARS1 HSPA4L MLF1 UCHL1 BTBD2 TBC1D5 SETD2 EMX2 DHX36 ARHGEF7 PKM ACBD3 BTN2A2 PPP1CB FBXO28 TRAPPC9 CHCHD10 GDAP1L1 TMEM131L FAT1 LAMA3 SEC61A1 PIK3C2A PPME1 CCNL1 HSP90AB1 ARFGAP1 KLC1 ADGRB3 ITFG1 APC2 SCHIP1 RGS12 LYST NGRN MPDU1 ARFIP1 PLAC9 POLR2A CS TSC22D2 TXN DICER1 PWWP2A NUP153 KDM3B TRIM2 PHF2 BST2 LMO3 PGM3 CNN2 TRRAP CAPN7 TNKS PLAAT3 CHN1 PCDHGB6 GUK1 PIAS1 NRN1 NCAN TMCO1 ARHGDIA GRPEL1 FAM13C ZNF669 ABL1 RNF11 PNMA8A OSGIN2 IGFBP2 MRC2 NELFE PSMA2 KDELR2 MPZL1 COL6A1 TMED9 CUL4A SYTL2 DPP8 CCDC6 NELL2 RAF1 AGO3 TP53BP1 DR1 LRRTM3 PLAGL1 SCYL2 FAM177A1 PALS1 FAM13B CSPG5 GNB1 HSPA9 MTSS2 LFNG CA12 MARCKSL1 CMIP FNBP1 RNPC3 USP25 NSG1 NHP2 C6orf89 BECN1 ZMAT3 DNAJC11 STXBP1 NKAP WAC PAK2 ZC3H14 UBA1 FSD1L FKBP4 FEM1B ANXA11 PPP2R1A DEK EIF1AX SLF2 MAGI2 BTAF1 B3GALT6 FBXL5 SMARCAD1 TTL PRDM4 TASOR2 SIPA1L2 RAP2B SHMT2 RUFY3 SFRP1 UBTF ZDHHC13 DTD2 CDC34 ZNF506 DNTTIP1 RAB8B ATP13A3 HNRNPA3 APPL2 MYO5A NKAPD1 NSD3 ZCCHC10 TRAPPC6A ERH CCAR1 GPATCH2L CHD9 SPAG16 TTBK2 HSDL1 AP2M1 CSNK1D ZNF91 MFSD8 OTUD5 TOX3 SRP9 CDV3 CACNA2D1 SUN1 LIFR IMMT PSAP ZMAT2 COPB1 ATP9B CBL POLDIP2 IFNGR1 FBXW2 CAB39L CLSTN1 CKB TAF1B CNTLN STAT1 RMDN1 MOB1B STMP1 ZNF658 TUBB2B TMEM128 SELENOW HIF1AN ERV3-1 BAIAP2 CALU NUP98 CSPP1 AKAP12 DGUOK TOGARAM1 KIAA0232 ATP6V1E1 RABAC1 HABP4 YWHAB TMX3 ZNF217 SCRG1 PFDN1 CADM2 FGFR1 CYFIP1 MARK1 IFT25 APC CDK6 MAN1A2 TSPYL2 MED19 RTF2 ZFAND2A TNFRSF1A AFAP1 KIF21A MYL6 CTXN1 EVI5 CDK2AP2 MYEF2 ANKS1B EPS8 COL1A1 ZNF594 SH3GLB1 SMG6 TM2D2 PLCB1 WNT7A PTOV1 XBP1 SOX4 AZIN1 SOX11 HNRNPDL SPTAN1 BOC RRBP1 SLC9D1 CDH4 PLCG2 LEF1 AP1M1 ADD1 PJA2 ZNF460 SPARC SRP14 DTD1 LSM14B NKAIN4 DNAJB2 LSM6 CHD2 MFAP2 DLGAP1 NOTCH2 CBX4 SPPL3 OPTN ADAMTS6 GLI3 LHX2 PPIA PALLD LSM7 ARFGAP3 CLMB PPP4R3B DDX3X TPM3 BASP1 NDEL1 LONRF1 BRD8 KLHL5 LSM10 HSPA1B HS6ST1 RIPOR2 QKI SUGP2 NCOA1 PRKAG2 L3HYPDH MPST CCDC88A SKIC3 PAFAH1B1 PRKAR2A ZEB1 GPR137B MARK3 BTG2 IGFBP4 RAP2A TRPM7 MCL1 DAZAP2 EFTUD2 SBDS SCAF11 CAST NHERF1 EEF2 WDR11 SPTY2D1 LSM4 CALM2 NPEPPS STX7 TTC17 NCAM1 IDS HOPX TTLL7 DCXR MSN FAF2 HMBOX1 SMC3 USPL1 ACP1 CCN1 ATP10D TAX1BP1 MGAT4C PIP4K2B SP3 AFDN WDR41 EIF2S2 ZKSCAN1 SLC25A23 NOL7 DUSP15 PPP2CA ZMYND8 CAMSAP2 MCUB NME6 SPECC1 BCL2L13 CGGBP1 CBR1 PLK2 EPS15 OSBP HAPSTR1 NCBP2 SLC4A4 FIBP ZNF805 MGA AAK1 SETBP1 CDC42EP1 TXNRD1 SRPRA ANK2 ABI1 CHMP1A SREK1 SGSM2 PARK7 BIN1 STOX2 EPHA5 ICE1 MICU2 TSPAN3 ZFAND5 GNAI2 RALA CCPG1 ATRN CLPTM1 VMP1 STAG1 BRD1 RBM23 CAPN1 GAB1 ZNF654 ZNF844 MIDN RBMX PAFAH1B2 CAND1 GLYR1 PRMT1 OSBPL8 DNAJC3 N4BP2L1 PNPLA8 DMD WDR73 MAPKAPK5 AGPAT5 BTBD17 SULT1C4 MAP1A NF1 RETREG1 PTP4A1 CKAP4 SNRNP27 GSTP1 TERF2 GRSF1 ADK MED28 MLST8 ANO10 OPRK1 PTN GLUL SPG11 CA14 ZFP90 ZNF322 GCSH HIPK3 SH3BP2 UBA6 ZFC3H1 MEIS3 STX6 SCN3A DOK6 BIRC6 DKK3 IER2 POLK KLF13 NISCH NDFIP1 BCLAF1 ANKRD54 PREPL SEL1L3 SLC39A7 TMTC4 POU3F3 CIBAR1 ZNF770 SHROOM3 C1orf198 PAX3 DCAF5 IRS2 PTX3 PARD3B ATM GARNL3 TMEM134 PSMB2 TMEM181 CRYBB2 ZNF622 IFNAR1 DPP6 KCTD10 IPMK ENPP2 AVL9 TXLNA NTAN1 ZNF678 MVB12B MYO9A TSPAN6 CHST3 NEK6 EGLN3 VPS39 RFTN2 LCOR TNC SELENOI MAP1LC3B REEP5 TM9SF3 VPS45 METRNL LMAN1 ZNF441 BLOC1S2 GMFB FAM135A DHDDS FBXW7 G3BP2 TP53BP2 GPAM RBM19 NOP53 WAPL ALDH9A1 EPHA7 SCD IRX2 HSPA5 GINS2 PTPRS FOXK1 ENOSF1 NOPCHAP1 ZNF160 CBX5 DBNL ARHGAP21 MARCKS TNFAIP1 SIK3 CYTH2 KLF10 EIF5 FAM89B MACIR TTC19 STX12 PTPRM CIRBP CYRIA ZNF117 ACTR3B DCX FER DHFR ROBO2 SNX5 CCND1 PDLIM5 BAD TPX2 CHKA ARHGEF6 C6orf62 SNCAIP GGNBP2 SRSF9 TFAP2C CNOT1 PIK3CB POGK DIP2B CSNK2B ATP2B4 DDX21 CTDSPL2 SMIM13 NAA50 RBBP6 MANF NADK2 SOS1 PITPNC1 MYDGF SOX5 TMEM47 AFG2B CEND1 PPP1R10 DCTN6 UBE2V1 PSD3 EPB41L3 UBA5 TAF2 YWHAZ PPP2R2D MYL6B ITGB1BP1 EPM2AIP1 IFITM3 PRPF40A DLG5 PLXNC1 JPH1 PUM1 AGPS EIF3K FBXO32 WASF3 DDB1 UGGT2 DDX49 SEC24A OS9 CLCN3 RAPGEF2 GET3 MACF1 NAPRT RNF111 KHDRBS3 SYNRG WDFY1 GSTZ1 SLC4A10 ARAP2 CCS LEMD1 GDAP2 ANKRD17 CUL1 TAGLN2 MAP3K8 ARMCX3 TAPBP ZNF664 HMGB1 PLTP TMEM87A COPS7A GNPTAB PLEKHG1 MPHOSPH10 FAM168A LRP1 AP1G1 ZNF721 MAPK6 RNF4 CCDC43 PCYT1B KCNH7 YTHDF3 PRKG1 LMTK2 WDR70 ANKLE2 AEBP2 NR2F2 NPAS3 NMD3 CCDC102B ZNF512 DHPS USP14 JUNB POLR3A NUP93 VIM GATAD2A HIGD1A RLF VPS25 SLC1A3 FKBP2 SYNCRIP OTUD6B SEC13 CEBPZ ADGRL2 GTF3C4 JADE1 MARK4 CINP ADAM17 CAP2 CKAP2 DCUN1D4 MORC3 BTG3 MYRIP CNMD CHRDL1 DDX5 PPP6R3 SNX14 REST DNM2 EGLN1 RASA3 BTBD10 CHD8 TBL1XR1 DMWD AATF DPYSL2 FAM184B FLOT2 XPR1 ZNF43 TEFM SNX4 CAP1 GTF2H3 ATP9A EVA1C TCIM HECTD4 TWSG1 CFDP1 TCAIM ITGAV SCP2 PKIA NFAT5 CLASP2 YKT6 FAT4 PDLIM4 TTR SOX3 NDST4 ANKIB1 LRRC47 RALGAPA2 TNIP1 EPB41L5 PHB2 MIEF1 TSLIG3B EDF1 USP22 EIF3A KIFBP TSPO FSAF1 AFG3L2 PIK3C3 RHOC ECH1 NEK1 ZNF445 RAB11A ZCCHC17 ZNHIT6 ATXN2 PBX1 ZNF92 KMT2C DCAF7 SPICE1 JAM3 DDX6 MRTFB LOX RRN3 LASP1 ARL4A MICAL3 H1-4 TPP1 UTRN CAPRIN1 IGF2R CASK UBAP2L NUDT3 RNF180 VPS37B UGP2 SQSTM1 CFL1 EMC2 LIX1 CDKN1A MAZ PPP4C BRSK2 BLVRB TCF4 TSLIG2 TRIM27 NECAP2 POU3F2 SGPL1 FOXK2 CXXC4 METTL6 WBP11 RIOK3 ZNF44 ARIH2 SDC2 KCND3 ARL6IP1 RIF1 DNER RBBP7 DDX17 AP1S1 LRIG2 MAML2 NLN SMAP2 APH1A EIF4G3 GABARAPL1 FSTL5 ARL8A MAT2A VPS41 UBR3 ZHX1 SF3B5 TRAPPC1 HNRNPH1 EXOC5 GATAD2B FAM3C MGMT MTMR2 PLXNB2 VCL TMEM254 IFITM2 SETX HPS4 COMMD3 CABIN1 OAT UBL3 AGPAT3 MAP2 YWHAQ C6orf120 BMPR2 HNRNPC SNRPA RAB18 PDGFD NIPA2 TGFBR1 DYNC1LI2 PRXL2C FAM219A TSN HMGA2 LSM12 OXA1L CNTNAP3B SOS2 CD164 PELI1 CHMP2B CTNNA1 GNB4 AFF2 MEX3C DNPH1 ELAVL3 JAG1 ZNF451 NARS1 CASP3 GSK3B SIL1 CREB3 MGST3 SYT11 MCM3AP ANKRD13C CTTNBP2NL TSC22D1 HOOK3 JOSD1 ZCRB1 MPPED2 CHD6 LMBRD1 NAMPT SLC25A11 HSPA13 DIDO1 NRBP2 CD9 LDB2 COPE SAP18 UBXN1 LARP1B TXNL1 PCDHGC3 MAGT1 NUP50 CTNNB1 ERLIN2 GNA12 LYRM2 ATP6V1A MAPK4 HINT1 LNPK PEBP1 WDR45B NKAIN3 SNRPD1 RPRD1B EBNA1BP2 CCDC82 EXOC7 BIRC2 MIPOL1 ZNF260 ARL8B PHACTR4 GPRASP3 RBM3 FAM181B CDC50A XRN1 RB1 NES ANXA7 CDK5R1 RAB3GAP1 MCFD2 PCLO NUMA1 SYNE1 SPIDR GALNT16 SLC16A14 MORF4L1 AUTS2 SLC75A1 CTBP1 ZNF12 VGLL3 FLNA GDI2 ZBED5 BTF3 MPRIP UVSSA TP53INP1 MAPRE1 LACTB ATP5IF1 DMXL1 MBD3 AAGAB RAP1GDS1 AP2B1 NAA30 CD24 KLHL11 H1-0 ZNF254 USP4 HLA-B SNX27 ZNF292 SYBU SORD EEA1 AFF1 DST PIR TMED7 WNK3 HLA-E HNRNPF PLAT PGAP1 HMGCS1 GON4L DDIT4 PLCH1 MDH1 PEG10 ZNHIT1 LDHB RRAGB ARRDC4 SAMD8 BRD9 ZBTB1 CEP350 MFGE8 P4HB TIMP3 PPIG ELMO1 COL11A1 YWHAE WDR1 SMIM26 MEIS1 MMAB ARB2A BMP7 FTL H4C5 RAB6B ETFB SDF2L1 ZNF655 BLTP1 DCLK2 USF3 FKBP10 FBXO30 KAT7 FNDC3B TMOD3 ITGB8 PPP4R3A ACO1 PLEKHA8 IER3IP1 SLC2A3 PAICS ABCA1 MED1 SOD1 PLEC HNRNPA0 STK17A LRPPRC HK1 SRP68 SNRPB RLIM UFD1 HMGN1 TRMT112 GTF2H1 KIF5B CHD4 OPHN1 STX5 ROBO3 HIF3A CAMSAP1 SMG1 CD276 PFDN6 HELLS DOCK7 RPRD1A SELENBP1 PRAG1 CRMP1 RFX3 TMSB10 EHBP1 WWTR1 PRPSAP1 MIF TRIM37 MON2 ZBTB41 CD81 TXNIP SDE2 ZFHX4 ZYG11B GOLGA5 UBE2G1 ARHGAP12 SNRNP200 YME1L1 TMEM167B FAR1 OPA1 CSTF2T SPRY1 CCT8 UBXN7 PARG CPXM1 ZNF808 CPLANE1 KPNA2 NUDT4 NEO1 VEGFA DNAJB1 TUBB METAP2 ARF4 GFUS BEX3 PCDH11X RCBTB1 FHOD3 MTNAP1 PSMA1 UBE2E3 TRIP11 CST3 CDC27 PHF14 ZBTB10 STAM2 PSMB5 DPY19L1 FRYL ATP1A1 CORO1C SH3BGRL ARFIP2 PDRG1 PPIB PPP1R15B SPG7 ARFGEF1 THSD7A ATF7IP POM121C EIF3H LSS ANKRD11 SNCA CDC42BPB UBXN2A RGCC SLCO1C1 PFKL RHOQ ACTR1A PRDX3 PRMT2 SPTBN1 RAB8A TRIM28 SMARCC2 NENF HSD17B10 NUDT1 RAB14 RANBP1 SLC2A8 PEA15 SRR CCND2 GADD45A EPRS1 EIF5A ZNF644 PICALM GRIA1 EXOC4 FEM1C UBR4 PPP4R1 BRMS1L CCDC50 SRSF5 PIK3R1 SPRED1 MAP3K12 JUN ST3GAL5 EIF3J CD63 C1orf54 LRCH3 ETF1 HSPA4 TOR1A IBTK API5 ZNF219 TUBB4B DENND11 KIAA0319L ZMYND11 SHPRH CCNY PLOD2 ROCK2 UBC SUPT5H KPNA1 WDR3 ARPC5 ATF6 ASPH TMEM158 XIAP VPS13C ZMIZ1 TAF1 ADRM1 CCDC174 CTNND1 JAM2 TMED5 APAF1 NAPG C2orf72 TPGS1 SMARCA5 SLC36A4 CHMP6 RSRC1 PSMG4 SAFB2 RHEB PRTFDC1 TACC2 PUM2 EGR1 CSGALNACT2 DCAF16 CPNE3 TMEM108 PCNX4 IL17RD RBFOX2 FGFR3 TGOLN2 MZT2B KCTD20 ATP2A2 ABCF1 CELF2 NRXN1 RTCA PCDH18 NRAS SUCO GBF1 ZC3H18 CHFR ANXA6 MTREX LAMA1 FUBP1 CBLB FIGN USP9X CPNE2 ERO1A ANXA5 DDAH1 PSAT1 GABARAPL2 FAM120A ZNF84 PGGT1B DCTN1 VMA21 UAP1 ZNF708 GPATCH2 FBXO22 MORN2 TSPYL4 LSM5 MAGED1 MIEN1 GDI1 RPAP2 C5orf24 CTSF BRD2 CD151 PYGB APPBP2 KLHL42 ADAM9 FAM199X UBE2K SURF6 POLR3H STAT3 GPM6A PHYHIPL HDAC2 SACS UBE2A LPP PRRC2A PPM1L MAP3K13 ARID1A ENO1 AP3D1 LMBR1 KDM1A FRY XRN2 RPRD2 TASOR ANKRD9 PNRC2 SLC44A2 ZBTB21 EEF1D APLP2 WLS SSR3 APEX1 GRHPR ATP1A2 SCAF8 MTMR4 DVL3 ESCO1 DUSP3 STMN1 STXBP3 LHFPL6 ID2 HEY1 MAP1LC3A NUCB1 CREBZF KDM2B ZNF680 CENPV SRGAP1 CCT4 FAM107B WEE1 ZNF75A SMAD2 SH3RF1 BBS2 SDSL TP53RK TFRC HIPK2 KHSRP DNAJC10 NUCLEOLIN TMF1 COPA CLIP1 RAN LRIF1 ACTR2 SYT1 HBS1L AKIRIN2 RACK1 PLEKHM2 PPIP5K2 PPM1K ZEB2 SLC39A9 TRAPPC6B CNR1 POU3F4 RASAL2 RTN4 SDC3 DZIP3 CADM4 TMEM163 NRG1 CCSAP ZNF248 TMED2 SPPL2A SEMA6A KANSL1 EIF4EBP2 LARP4 ANTKMT ZNF197 LAPTM4A CUTA RAB2A TEAD1 PRKRIP1 EVC ID1 ENC1 DAAM1 SLC6A8 UBE4A SNIP1 DIP2A F2R ANAPC11 DDA1 PHF10 PSMD1 SECISBP2L EFNB2 LSM14A DPY19L4 MEGF10 DNMBP AP2A2 KDM3A ASH2L FNBP1L DIS3 PSMB1 RCN1 LIMA1 NDN MT2A VAPB CSDE1 TRIM33 EIF4E MTURN MIA3 ENAH ACTN1 COMMD6 YTHDC1 ASNS SINHCAF GRB14 SARAF FGF2 BZW1 TRPT1 ID4 ATP6AP2 TNPO1 DENND5B RRAGD SLAIN2 HSP90B1 IWS1 EIF2AK1 EIF4H MAD2L2 S1PR1 ZFP1 RTN1 ACER3 ZNF652 USP46 AHCTF1 TWF1 TTC14 PTEN COPS2 CLINT1 LRRC59 ARIH1 SFRP2 AKTIP VHL EIF4G1 SMCHD1 FLOT1 RAB1A PRPF8 CDC42 BRD4 MOSPD2 WDR82 CALM3 PRELID2 ANK3 CBX1 DPYSL4 SLC35B1 LATS1 PAM PDK1 KIFAP3 BMP2K SOX9 PGK1 AIFM1 SGCB AIG1 MDK SIKE1 DCTN4 BCL11A FEZ2 NBR1 ATP6V1G1 TIA1 LSAMP BEX4 TMEM167A MLEC CTR9 SAR1A GBE1 PMS2 GTF3C1 ILF2 FLNB LIMCH1 LGALS3 CTNND2 DUT MTPN CDC42SE2 PACSIN2 SOX6 SEZ6L H2AC20 PCGF5 THAP5 CNOT3 FOSB TJP1 SGTB TOB2 THOC7 SORT1 CPSF6 SOBP FRS2 FAM228B HES4 LRP1B TAF15 RAMP1 ILK MDC1 BEX2 AIDA GNS ANKRD50 MUS81 SOCS4 MTUS1 H2AZ2 GTF2I SERPING1 SLC16A1 TLN1 PDLIM7 CDO1 MOXD1 CLU CCDC93 RYBP ATP1B3 LRRC58 MOB3B ANGEL2 COTL1 PCDH17 ALYREF TMEM65 EZR ZSWIM6 SLC25A3 NR2F1 TIGAR CLTC MAPK10 UBE2Q2 SPAG7 RAB7A PUS7 NACA MAPK1 DCTN5 EIF2S1 USP7 ATP6V0A1 ZNF737 KIAA1143 ANP32E MBNL2 DAG1 GPC1 TTYH3 UBE2H RAB6A PPA1 MLLT1 KCNH8 KHDRBS1 PPIL2 HMG20A PRDM2 NEDD4L STK38 MEF2A SRP54 KIAA1191 LIX1L APP MAP4K4 H1-5 RNF169 DCLK1 STMN4 MCRIP1 ZSWIM8 PTCH1 CCDC136 USP11 PURB STAU2 HDLBP DLD SPAST PDCL DOCK1 MSANTD4 LTBP1 TUT7 NDE1 GAS2L3 SEZ6L2 LGALSL KNOP1 CNKSR3 P4HA1 SF3B1 ACBD5 ACAT1 RAI14 KIDINS220 RNF5 RBM12 HTT SNRNP25 GPR107 HES5 MACROH2A2 RTN3 USP8 SEC23IP CCDC47 IRX5 MDM2 ZMYM4 DYNLT2B CSNK1A1 CXXC5 STRN SPIRE1 ANKRD12 KAT6A MKLN1 SCARB2 PLP2 EPHA3 BLOC1S1 RRS1 SLU7 FAM120AOS FHL1 CXCR4 PCDH8 SMS LITAF PRRC1 WDFY3 LIN7C PTMA UFM1 TRO TMEM59 UBQLN1 MAPK9 CDK12 CNKSR2 TCAF1 SH3GL1 ZNF568 CEP70 BCCIP ZNF148 CNN3 ANKRD29 GAPVD1 ZBTB33 PGAM1
